Paper: PMC8009322
Gene lists read by software from the paper's tables and supplementary files (Rummagene). Names were converted to human gene symbols, whatever the organism studied; row order is not kept.

Column: Table_2.xlsx-Sheet1-Unnamed_1
Caption: genes were downregulated compared to the control adjacent normal endometrial cells (Supplementary Tables 1, **2**)  Click here for additional data file
Genes (706): SMAD9, RNF43, CENPF, TMEM190, FSBP, ALPL, TJP3, HAP1, TOP2A, HOXB5, UBALD2, ERICH3, MSX2, DDX52, OPRK1, LRRC26, RXFP1, COMP, RPS6KA1, NWD1, CFTR, SOCS7, NQO1, C9orf152, C2CD4B, TMPRSS13, FEN1, ITPR3, PCP2, PAQR4, POU5F1, CAPS, PRKX, ENPP4, PERP, TNFRSF21, RHPN2, EYA2, CACFD1, TSPAN1, HOXB2, MT2A, ZNF217, SLC52A3, FAM111B, KIF20A, SHROOM3, SLC3A1, HOXB4, NKG7, PRSS12, ORMDL3, GRAMD1C, CXCR4, PKP2, PRKCQ, PSME3, SLC25A35, ERRFI1, S100P, SRD5A3, BAIAP2L2, ARHGAP8, HSD17B2, TBC1D3D, MUC13, SLC37A2, KIAA1217, CYP2J2, UBFD1, SDCBP2, IL1R1, IRF6, ACSL4, HOXB8, SLC16A3, MPZL2, FBP1, LIMS3, CTNNA2, TK1, SCNN1G, ACE, WDR45B, CDH16, ZNF445, SLC60A1, SPATA13, CEACAM1, MTLN, FAM216B, EXPH5, SLC26A2, CDC20, CDS1, LAMC3, ATP6V1C2, PKHD1L1, FOLH1, RNASET2, EZR, C4A, RIBC2, LCN2, BCAT1, HOXB7, HMGB3, ELAPOR1, PLS1, TMED6, EPB41L4B, CFAP45, RALGAPA2, LAMB3, ID4, JUP, ADGRG2, PLA2G2A, ZNF253, MT1H, MECOM, MARVELD3, AP1M2, ADAM12, SERPINA3, GJB6, AKAP14, DOCK5, STYK1, CENPU, CEBPD, GCNT3, PROSER2, MOCOS, PLA2G4A, HSD11B2, RIMKLB, PODXL2, GZMA, CORO2A, CEP55, ADAMTS8, ST6GALNAC1, HOXB6, PRRG4, UCP2, CFAP53, PRSS8, XBP1, EMILIN2, ST14, B4GALNT3, SLC25A10, RBM47, LRRN1, IRX3, SMIM22, MT1X, HEY2, HK2, SLC34A2, UHRF1, KLK1, ENDOG, DRC1, STX18, RNF138, GABRP, TMEM92, YWHAH, BUB1B, CFAP73, TFCP2L1, ENPP3, GTSE1, LPCAT3, GPR160, LDLRAD1, HOXB3, SPAG1, CFAP157, DUOXA1, MRAP2, TOM1L1, NCMAP, IDH1, PPM1H, AGR3, HLA-DMB, ELP3, TUNAR, H2AC18, TTK, WDR38, HPSE, AKAP19, SPP1, ABCG1, DPYSL2, PAQR5, CLDN7, TMEM139, CHMP4C, SLC46A2, IL20RA, KLK4, KIF12, SCARA5, OR2A7, MREG, PRR15L, SERPINA1, F2RL1, ORM1, SLC29A2, CIMIP1, ADAMTS9, ARHGEF16, RASSF7, XDH, HLA-DOB, C1orf210, ERBB3, PLPP5, LAMC2, SOX17, DTL, SAPCD2, HNF1B, CNKSR1, NAMPT, CFAP126, CKS2, VSIG2, KDF1, LRATD2, PRR15, MT1F, MAP2K6, FBXO28, WFDC6, AFDN, UGT8, MUC16, TFPI2, LRRC1, CYB561, HMGCR, SLC25A1, SERPINA6, PLCH1, PBK, KRTCAP3, ALDH6A1, MGLL, CELSR1, HSPA2, KIAA1210, ALCAM, ESRP1, NECTIN4, KIF4A, GZMB, CCNB1, VNN1, APCDD1, DEPP1, TCN1, MAPK13, SGPP2, RNF144B, ROPN1L, F3, ANLN, HACD3, DKK1, STXBP2, EHF, SH3YL1, CDKN2AIP, GCLC, ZNF41, XG, WDR77, ANKRD33B, FAM169A, MTCL1, GSTA3, NHSL3, SERINC2, TACSTD2, SLC15A1, PTGS1, MMP7, TPX2, YPEL2, LMNB1, MUC15, DCDC2, TNNC1, MKI67, ENTPD3, CS, CFAP276, CEL, TEKT1, CCDC137, TMEM45B, CP, NLGN4X, AGR2, CST4, DTX1, SNTN, MELK, PCMTD1, DOK7, C11orf52, GMPR, KCTD14, ORM2, PPL, TPD52L1, S100A14, LRP4, ZDHHC9, CCNO, SLC41A2, PRF1, PLA2G4F, KAZALD1, DSG2, DNAAF1, LRRC46, CAPZA1, C19orf33, CRCP, LAMA2, TMEM184A, TOB1, LAD1, ARHGAP20, SAMHD1, HIP1R, TMEM37, FGD4, C6orf132, SLPI, ALDH3B2, WFDC2, GRHL2, SGK1, AZGP1, GRB7, SACK1E, CFAP141, SLC23A1, AGFG1, SCGB2A1, DEFB1, SPMIP6, CDCP1, GPT2, ZNF552, PCDHGC3, BIRC3, FBXO34, DSC2, WWC1, CD276, ECM1, MET, PAEP, STOML3, GABARAPL1, SLC30A2, LIMS4, LRG1, CST1, CLDN4, FGF10, STX19, SERINC5, BICD1, FRS2, CD55, ERMN, FGL1, CRISP3, RMI1, RAB11FIP1, TSTD1, CHP1, LLGL2, IL2RB, TMC4, PAPSS1, DUSP2, ISY1-RAB43, KREMEN1, ZFP36, OLFM4, NAAA, DNAJC16, SCNN1A, TLR4, C3, WNT4, SPINT2, TMPRSS2, ZDHHC23, FOXJ1, CRYM, SCNN1B, NUP210, LGR5, GCNT2, CDYL2, MYO5C, EDN3, FXYD3, ZNF367, KIFC1, EMID1, MAL2, NHERF1, MYBL2, KIF26B, PIGR, NME1-NME2, DLX6, CPM, CDC42BPG, KRT8, MMP26, MTARC1, GALNT12, PTPRJ, CFAP43, USP43, KRT23, TANK, TICAM2, ATG9B, BTG2, SEL1L3, SERPINA5, CBLC, SDC1, ZNF888, APOL4, ADAM28, HOMER2, SCGB1D4, BTBD3, CWH43, SLC5A1, SCGB2A2, TMEM101, MSX1, CIBAR2, ALKAL2, MS4A8, PLLP, OCIAD2, OVOL2, FAAH2, ARHGEF35, CDH1, CTAGE4, APOC1, SLC2A1, TMC5, CHODL, PDZD2, CEACAM21, B3GNT3, OMG, FOLR1, IDO1, IDO2, MFAP3, SH2D4A, SPINT1, DLGAP5, ARHGEF5, HAL, SAT1, ENTPD7, TMEM125, PRC1, CADM1, HGD, ITPR2, ID1, SOX9, TMEM154, TPD52, SLC44A4, RCC1, CTSW, C11orf97, LAMP5, FAM174B, ILDR1, CLDN3, HMMR, ECT2, LBP, VCAN, CDK1, MGST1, C4BPA, SPAG17, C2CD4A, PIERCE1, ACSL5, MRPL30, SCGB1D2, CYP26A1, PSAT1, TSPAN13, TMEM196, RHEX, TMEM238, KRT18, SRARP, RORB, EN2, IHH, MYH14, MT1G, RNF39, CAMSAP3, PRAME, UGT2B7, ARMC3, SLAIN1, ASRGL1, TYMP, SLC28A3, TNFSF10, APOL1, MUC1, SLITRK6, NUSAP1, SEC14L1, WDR72, LYPD3, GREM2, FOXM1, SDK1, NPAS3, KIF13B, MME, SPDEF, IQGAP2, CXCL14, RARRES1, EGFL6, CFAP52, CTAGE15, PROM1, E2F1, STXBP6, HIF1A, UNC5B, PRRG2, SMPDL3B, KCNK13, PAX8, LPAR3, NOG, SLC44A3, CCDC170, KIF11, NAV2, CTAGE8, NCAPG, CRB3, TCIM, MARVELD2, RCN1, MAP7, H2AC19, CBLN1, ANAPC4, RAB11FIP4, CFI, HOOK1, NLRP2, DACT2, CCNB2, PLA2G7, FAM110C, CDC50B, HOATZ, APOBEC3B, VAMP8, CFAP144, ITGB8, C4B, PTPN3, SHISA8, HES2, PKP3, DUSP4, SPATA18, LARGE2, GP2, CCNE1, CA8, GJB2, DSP, BSPRY, ABHD17C, OPN3, RAB25, KRT7, H1-2, ZDHHC12, ZNF33A, BICDL2, PTCH1, MFSD2A, ARG2, GALNT4, DENND2D, HPN, CRYBG1, SFRP5, ACP3, SFN, TRH, SLC1A1, MT1M, BUB1, GNLY, OCLN, MCCC2, ZNF440, DLG5, PAX2, SIX4, PRR29, TTC9, HS6ST1, MPZL3, CFAP206, ZWINT, PHYHIPL, ST6GALNAC2, XPR1, ELF3, SLC39A14, PLEKHG7, GALNT3, DLGAP1, HTATIP2, RSPH1, SLC7A1, BRINP1, SACK1H, BHLHE41, UPK1B, ASPM, CGN, ICA1, ADCYAP1R1, HJURP, NUDT4B, RIPK4, MIA2, CDHR3, RAP1GAP, EPCAM, DHCR24, KLF5, IVNS1ABP, GAL, MOGAT1, COBL, LDHA, ST6GAL2, MSLN, SMIM3, ZNF302, STC1, FREM2, ERLN, TC2N, KRT80, CD36, RASEF, SLC15A2, CXADR, DUOX1, ESRP2, VTCN1, LEFTY1, CAPSL, DNAJB13, PROK1, GAST, DLX5, HPGD

Column: Table_3.XLSX-Sheet1-Supplemental_Table_3_65_common_downregulated_expression_genes_in_thin_endometrium
Caption: FILIP1, DPP6, MYOCD, PRKCB, ALDH1B1, and TRNP1 and 65 commonly downregulated genes were identified (**Supplementary Table 3**)  Click here for additional data file
Genes (62): SORBS2, ADAM18, GAD1, PDZRN4, FZD5, VASH2, FGL1, HEPACAM, PAPOLA, GNAS, TMTC1, ASPN, KRAS, SCD5, COL25A1, CES4A, SLC7A1, CPB2, CAPS, SLC26A3, TAP2, BGN, OLFM4, EAF2, TTYH2, TPD52, PTH2R, CALN1, STMN2, PPDPF, PDE1A, SLC39A8, MAP2, CCDC159, EYA1, FOLR1, PCCA, ANK3, DYNC1I1, CASP5, CYP2J2, CPT1A, CST1, NDRG2, ALDH3B2, TM7SF2, GRB14, GALNT10, WFDC2, ATAD2, FRAS1, PPM1H, SYN2, XDH, SORD, HERPUD1, SLC43A1, CERS4, CKB, ANKH, TOP3B, PHF8

Column: Table_1.XLSX-Sheet1-Unnamed_1
Caption: upregulated, while 719 genes were downregulated compared to the control adjacent normal endometrial cells (**Supplementary Tables 1**)  Click here for additional data file
Genes (362): NRP2, NEXN, SYNPO, TSPAN2, LDB3, CTXN1, ACTA2, ITPR1, AOC3, CAVIN3, PTGER3, ITPKB, CAMK2N1, PI15, RAMP1, LTBP2, ADAMTSL5, MYL9, ITM2C, MYO18A, SNAP25, TLE2, HTR1E, SUSD3, ITGA7, CACNA1H, SH3BGRL, SCG2, DPT, PDZD4, OSGIN2, KCNH2, DIRAS1, INMT, PIP4P2, COX4I2, TPSAB1, DPYSL3, SPEG, DKK3, MYOCD, GRIA2, NFIX, JPH2, SNCG, CPE, TAGLN, SYNPO2, CALD1, MFAP4, SYPL2, CADPS2, AVPR1A, TSPAN7, TMEM158, NKD1, SGCE, NRIP2, PDLIM7, PEDS1-UBE2V1, RRAS, AGTR2, CCL21, VSIR, SOD3, C7, NPY1R, DACT3, MGP, CAV1, RABGEF1, CCDC107, COL4A5, TMEM47, GPRASP1, GNAZ, FABP3, OSR1, CBX7, GAS1, FABP4, ARHGEF25, CASQ2, MDM4, CCN4, BCHE, MAMDC2, NCAM1, TNS1, ARHGAP6, TIPE3, ACTN1, ZDHHC14, LPP, PTCHD1, HMCN2, CFL2, C3orf70, HSPB8, ASB2, CYS1, TIMP3, FLNC, LY6H, SLC24A2, PPP1R14A, PLAC9, HAPLN2, TXNDC5, SCN7A, SLC4A3, RAB8B, PRUNE2, CLIC4, HOXD8, SMOC2, CCL14, FLNA, PRELP, MED29, CCDC80, EPPK1, TACC1, GJC1, CCN5, NIBAN1, ENOX1, CACNB2, PGM5, KCNMB1, MYOM1, ANGPTL1, TSPAN18, LMNA, RBPJ, TMEM200B, SYNM, APCDD1L, WNT2B, TEX15, PTGFR, BIVM-ERCC5, HS6ST2, CAVIN1, RSPO1, NACC2, HOXD4, HACD1, NCS1, AMIGO2, TGFB1I1, CACNA1C, RASGRP2, RAB23, MCHR1, TENT5B, DES, CNN1, HSPB6, ECRG4, AEBP1, TINAGL1, ADRA1D, CPA3, MYLK, MFAP5, RERG, NEURL1, TEAD3, MICOS10-NBL1, HOXD9, FNBP1, CAMK2G, ANO6, HIGD1B, FZD7, PRKG1, AHNAK2, HSD17B6, SPIN1, FILIP1, IGFBP5, DSTN, RIPOR2, SHISAL1, SGCA, ITGB1BP2, ENTPD1, FBXL22, CSPG4, LGI4, CDH13, GALNT18, RBM24, TIMP2, CAV2, BCL2L2, REM1, FXYD6, C1QL1, CES1, HOXA13, ANXA6, KCNAB1, PCP4, SERTM2, ACTC1, MRGPRF, RBPMS2, MEF2C, PLXNB3, SORBS1, MASP1, ASPN, GATA6, INPP5A, CXCL12, MCAM, FHL5, CCN2, ACTG2, ARHGEF10, TMT1A, CRYAB, TCF23, RGS2, TES, C11orf96, SPARCL1, IL17B, GATA5, KCNN2, SVIL, PLN, ARHGAP23, PDE8B, DMPK, ITGA11, SCRG1, POMGNT2, FIBIN, TCEAL1, AR, TPM2, HSPB3, CTSG, RSPO3, DNAJB5, RASL11A, RBFOX3, NPNT, BGN, MMP23B, CORO1C, CDON, SMTN, ITGA9, GAL3ST3, SIX2, IRAG1, CAVIN2, FILIP1L, NT5DC3, ADH1B, PRIMA1, GNG8, STK26, TCEAL4, PRKCB, GREM1, FXYD1, GNAL, CHRDL1, ATRNL1, MS4A2, SLC7A3, LRRN4CL, KLF2, RERGL, PAGE4, ADGRE5, CDC42EP3, FERMT2, KCNB1, TCEAL2, DAPK3, MYH11, FRZB, PTGIS, PDGFA, PTBP2, BNC2, C8orf88, DBNDD2, BAG2, SLC2A4, GEM, HIF3A, OLFML2A, KCNG1, GPR161, TPM1, FBLN5, RASL12, MSC, PPP1R3C, PRND, SLIT2, PSD, ZCCHC12, COLEC12, PLCL2, PALM2AKAP2, LIMS2, COL4A6, WIPF3, HSPB7, NEURL1B, CCDC69, KCTD7, HSPB1, REEP1, ALDH1B1, CSRP1, JPH1, TRNP1, SELP, LMOD1, IGFBP6, VAT1L, CCDC3, KCNMA1, SYNC, PLIN4, WSCD2, IL17RD, ZNF24, ACTN4, COL12A1, CSDC2, FHL1, FHL2, DPP6, KCNE4, TPSB2, DMD, ILK, DCAF12L2, PHLDB2, CHRDL2, MSRB3, PDLIM3, SFRP2, TUBB2A, MEIS2, THBS1, RAB9B, FN3KRP, MYADM, CAMK2A, HSPB2, LEFTY2

Column: Table_5.xlsx-Sheet1-Unnamed_1
Caption: miRDB were employed to identify 812 common candidate target genes for the 15 DEMs (**Supplementary Table 5**)  Click here for additional data file
Genes (812): ARHGAP6, KDR, RSRC2, PPM1F, ADO, PRRG3, ELMO1, BCL2L12, OSBPL10, EPHA2, PPP2R3A, TMEM135, BAG4, MON2, PLEK, ACTL6A, GRM7, SKIC8, ELAVL2, TECTB, ADGRL2, PRDM16, STAC, MLLT3, FRS2, HBEGF, TMEM243, PRRT2, MMD2, RHOQ, TTPA, EPAS1, DUSP6, KCMF1, MBNL2, PDCD4, MPEG1, ARID2, SEC23A, DPYSL4, PPM1E, SLC71A1, RTN4RL1, KTN1, CPLX2, STC2, POU3F1, IFIT1B, CCDC6, YWHAQ, PDE7A, AP2B1, SLC44A1, NOTCH1, NCKAP1, BRCC3, GAB1, ZFAND4, SLC25A22, IGF1, ACTG1, CPED1, NRIP3, RASSF8, RARB, CUEDC1, PCMT1, GREM2, PHF6, UGT1A3, PCNX1, ARHGAP1, AHCYL1, AKAP9, KANK4, POGK, ALG2, EDEM1, RAB21, CYRIB, MSANTD2, LHX1, MEOX2, LRRC7, RAB6B, UST, KIAA1217, MATR3, SVOP, EDN1, FOXP1, ARCN1, UBP1, SRI, CTTNBP2NL, SNX15, FAM167A, PREX1, TOX3, BRD3, MPZL2, DENR, LZTS3, NEDD1, GOLM1, NPR3, ZNF532, HSPA1B, GJA1, RGS17, TANC2, OSBPL7, WDR48, PHAX, GMNC, ATMIN, FXR2, NUCLEOLIN, TSPAN4, GALNT7, LCA5, NECTIN1, HCN3, LYSMD3, GRB2, SPTSSA, MAP2K4, DCP2, FAM91A1, BET1, ASF1A, CBFA2T3, PPP2CB, CREBRF, DGKZ, NFE2L1, FAM76A, SESN1, PGM1, TRABD2B, RPS6KA4, SFXN5, SNX4, MEDAG, SCD5, RPS6KL1, PTP4A1, FAM171A1, VKORC1, YTHDF2, TADA1, ELMOD1, RAVER1, DEK, SGTB, HSPA13, ABHD17C, FAM117B, MAPK1IP1L, REV1, PRELID3B, ASIC2, HSPD1, DAB2, UBE2E3, CLCN3, ARF6, ERRFI1, SLC50A1, TRIM2, BRD2, FOXJ3, TGIF2, CDK14, ATP1B3, USF1, ACTB, FMR1, BOD1L1, CRISP3, SEC61B, ATP11C, TBPL1, FSCN1, RBMX, MAP1LC3B, ARRDC3, SLC30A8, FTL, SRPRA, XYLT1, STK38L, KCTD20, GRHL1, PPP1R11, STX16, RAP2C, VAMP2, SAMD5, BDNF, UHRF2, FBXW11, ELAVL4, EPN1, ADIPOR2, SETD7, SRSF11, TBC1D12, SLC6A1, GRM5, XPR1, GLRX, EVI5L, NAV1, CA7, LSM14A, ITSN1, PAX3, CSRNP2, GLCCI1, SLC29A1, SNX30, ST3GAL3, UBE2I, SIDT2, VAMP4, G6PD, MAML1, USP6NL, EPS8, TP53INP2, MAK, CTNND2, RANBP10, ATG4B, MARVELD2, RECK, CAAP1, CLPTM1L, RNF138, MYBL1, SHC4, ASH2L, ARHGAP12, TNFRSF11B, ZNF280B, JCAD, FLI1, E2F5, TPD52, BRMS1L, PTPRG, RAPH1, SEMA6A, MLANA, RLIM, MIPOL1, SEPHS2, SACM1L, ADRA2C, AZIN1, WASF3, MDFIC, CORO1C, RGS7, TMEM178A, GUCY1A1, SKP1, L1CAM, AP1G1, ZFP36L1, ZDHHC17, WASF1, UGT1A1, HDHD2, KIF2A, EOMES, DLC1, STAM, AMER1, WAPL, RIT2, UBA2, PPP1R13B, ZFPM2, BTG2, DZIP1, TPPP, PRUNE2, ABCE1, MAL2, CTTN, OSGIN2, SLC39A1, USP33, MSI2, PPP3CA, PPARGC1B, HAPSTR1, EFNA1, FEZ2, CCNJ, FAM135A, CNEP1R1, PC, NUAK1, NDFIP2, LYPLA1, IGFBP5, MYRF, ANK2, FAM8A1, YWHAG, ATP6V1A, KATNBL1, GPM6A, DSTYK, VASH1, ZEB1, EML5, TMEM167A, GIGYF2, APPL1, RB1CC1, DR1, BMPR1B, UGT1A4, TSPAN9, CITED2, CAV1, DUSP1, SRSF9, ANKRD28, SH3BGRL, PNOC, SFXN2, PPP1R13L, PTPRK, SMIM14, ABCB7, UBE2Q1, ARF3, MITF, FBXL14, SP3, AP1S2, RTKN, CACNB4, EBPL, CDC14A, KCNA6, MSANTD4, LRCH1, TAF4B, MARCKS, MISP, TENT5A, ENPP5, ZCCHC3, LPP, CCNE2, FBXO30, ZC4H2, AJUBA, MAN2A2, MOB1B, SLC25A13, C2orf69, KCNV2, CNTNAP1, TMOD3, RAB5A, CFL1, AEBP2, FBXO33, ZMAT3, MOGS, ZFC3H1, FAR1, SYT1, ARHGAP26, SLC16A2, ACO1, CLTC, FUBP1, NUP50, RHEB, USP13, TSHZ3, UBE2Q2, CFL2, SYT6, PAIP2, ELOC, FOXF1, SV2A, TSNAX, TWF1, BTBD3, TFAP2A, ADGRA3, STRN3, NEDD9, DDX17, LEF1, PPP4R2, RIMOC1, NUDCD1, NTF3, ZMYM4, ABRACL, H2AX, DDX5, PTHLH, TTC19, ZC3H15, XKR8, DSG2, ZBTB34, RARG, PPP1R1C, NUMBL, EGLN1, TMEM121, GLB1L, TMSB4X, SRSF6, CHSY1, LPAR1, LOX, BBOF1, SNRK, NR5A2, VPS54, MYH9, LMO4, SLC10A7, MSN, ANP32E, FLOT1, FRK, TNKS2, YWHAZ, CTBP2, PTPRZ1, SLIT2, PTPN21, CHMP1A, UGT1A6, ARHGEF3, TMEM170B, SPSB4, APOO, BRINP1, SHISA5, SDK2, PAG1, MINDY3, SMAD1, VLDLR, ETS1, RIMKLB, NRCAM, LDHA, TRAPPC8, AGFG1, PLCL2, MAP3K7, ADAMTS18, UGT1A7, SEMA3A, ANKRD29, DNAJB5, ZIC3, NPTX1, OLFM4, CRTAM, UBE2L3, HS2ST1, DGKE, TOB1, CAPN6, PPP1R10, ALDOA, JUN, MRTFB, DCX, MYF5, NXT2, CDK17, EMP2, EIF4E, DBNDD1, VAT1, PTBP1, ACTR2, CCND2, SPRED1, HS3ST1, PHYHIPL, VAPB, LMO3, UBA6, RFFL, SLC30A7, SGPP1, PPP2CA, GABPB2, PITPNM2, RAP1B, NAV3, SRGAP1, KLF12, SF3B4, CDK13, ERGIC1, PACS1, TGFB2, TMEM50B, FBXW7, DAAM1, TTR, RNF2, APBA2, UNC119B, SIMC1, HIPK3, COPS8, CUL5, CKAP4, POGLUT2, YAF2, GABARAPL1, INA, NDRG3, SLC25A27, PALS1, KLF10, RRAS, HACD3, MET, SLCO3A1, PDGFRA, DAZAP2, USP27X, PPM1L, NANOS1, TRIQK, RNF222, WHR1, LHX5, CPEB1, HMG20A, TAGLN2, ZNRF1, MBTD1, CLIC4, CLTA, VMA12, MPP2, GARNL3, CLDN8, PCMTD1, C1orf21, SYT2, NCALD, INO80, HMGB3, VASH2, IPO5, KLHL18, VASN, HNRNPU, VAMP3, VPS37B, ZC3H11A, KIF3C, MXD1, ASAP3, MCFD2, SCAMP3, TFAP2C, SCN2B, RNF145, PEA15, CRELD1, FGF9, PTH1R, FOSL2, SGK1, PGRMC2, RASA1, IL6R, ACOT7, KCTD16, CD2AP, IQCJ-SCHIP1, JAKMIP1, RIC1, FAM78A, MYC, KRTAP3-1, FOXN2, TRAM2, POGZ, ARF4, GALNT1, NECAP1, CAP1, SATB2, LAMTOR3, EDIL3, PLPP3, LASP1, MDM4, RBM7, FBXL2, TMEM47, CD40LG, KRAS, BICC1, HELZ2, CNN2, YPEL2, PTGFR, MEST, ADPGK, ANKS1B, CR2, PPIB, ZFAND6, PLPPR4, SC5D, NOVA1, FOXO3, NUP160, ANKRD44, PPFIA2, SLC39A11, RAB43, SMARCD1, GLIS1, GCH1, STX2, NSUN4, TFAP2D, RAB38, LANCL2, EDNRB, ST6GALNAC3, KLF5, NTNG1, DOLPP1, DSCAM, GABRA3, LRRC40, LGR4, CASP2, TET1, ACBD3, EIF1AX, PLCE1, TOB2, MEIS2, ELFN1, MFAP3, ITM2B, HECW2, SRGAP2, XXYLT1, SAXO6, KCNIP3, RTN4, ATP6V0A2, SCML4, KCNA4, RRAGC, BCL2L13, EVI5, CACNB3, ADD3, ABL2, CHAMP1, MMD, OSBPL1A, HACE1, STK39, SYT4, CHIC1, PFKFB3, SPOP, LMAN1, STMN2, TIMM17A, LHFPL6, ERLIN1, RAB14, PDCD10, CELF6, PPIL1, RANBP9, HS3ST3B1, STOX2, NDC1, PIK3AP1, XPO4, BCORL1, ABHD14A, KCNK3, KLF4, ZZZ3, CELF4, TSN, TAF15, GNAI3, GPR137C, MYO5A, PANK3, SOBP, RNF170, RAB3C, PSD3, HMGN4, HNF4A, CMPK1, RAP1GDS1, GPR158, RAPGEF5, KIAA0040, CNN3, GXYLT1, FGD6, PSAT1, DCUN1D1, PPFIA1, ZCCHC24, BNC2, SEPHS1, CDK19, DLL1, SMIM15, CAMSAP2, CRKL, SLC39A9, PAN3, RANBP6, AGTRAP, EBF3, PDE1C, BACH2, CHD1, SLC25A15, BPNT1, SULF1, DMRTC1B, CTNNBIP1, MAP7D1, GK, GABARAPL2, GNAQ, DNM1L, ANGPTL7, RALGPS2, MIEF1, MYCN, LIMD2, NET1, SGMS2, CSF1R, VIRMA, CNNM3, BAG5, MAB21L1, TMEFF2, ZFR, THBS1, EXOC8, PTPN4, CAPN15, EFS, SNAP25, SGSM2, ZBTB35, PRKACB, FOXF2, CCNY, GPD2, RASGEF1B, ABHD17B, FOXJ2, TLCD3A, PAX7, TENM1, EIF2S1, CELF3, EIF4A1, OSTM1, DMWD, FKBP1B, ZC3H7A, OTOR, FLOT2, RBMXL1, GIT2, ASCL1, TMCC1, EXOC5, WIPI2, MBNL1, PCDHGC3, ANXA2, CALCR
